Gene lists read by software from the paper's tables and supplementary files (Rummagene). Names were converted to human gene symbols, whatever the organism studied; row order is not kept.

Genes (10): ITPA, POLK, POLD1, UNG, POLI, MBD4, REV3L, TYMS, POLH, POLB
Column: gkae102.nxml--Gene_Name

Paper: PMC11077093
